Paper: PMC10603849
Gene lists read by software from the paper's tables and supplementary files (Rummagene). Names were converted to human gene symbols, whatever the organism studied; row order is not kept.

Column: biomedicines-11-02725.nxml--Therapeutic
Genes (8): BDNF, GAD1, GBA1, GDNF, HTT, NGF, NRTN, SMN1
